Gene lists read by software from the paper's tables and supplementary files (Rummagene). Names were converted to human gene symbols, whatever the organism studied; row order is not kept.

Genes (1199): AAR2, AASS, ABCC3, ABCF2, ABHD11, ABHD12, ABHD6, ABT1, ABTB2, ACAP1, ACO1, ACOT2, ACOX1, ACTR3, ACTRT3, ACYP1, ACYP2, ADAM19, ADAM8, ADAMTS12, ADAMTS6, ADAMTSL4, ADAP2, ADD1, ADGRB3, ADGRV1, ADM2, AEN, AFAP1L2, AFF1, AGBL5, AGPAT3, AHNAK, AHRR, AIF1L, AKAP8L, AKNA, AKR1B1, AKT3, ALDH1A3, ALDH1B1, ALDH1L2, ALDH2, ALKBH2, ALOX5AP, AMN1, ANG, ANGPTL4, ANKRD10, ANKRD16, ANKRD2, ANKRD36B, ANKRD37, ANLN, ANO6, ANTXR2, AOX1, APBA2, APOC1, APOL1, APOL6, ARHGAP11A, ARHGAP25, ARHGEF11, ARID5B, ARL6IP5, ARMCX2, ARRDC3, ARSG, ASB1, ASNS, ASPHD2, ASPM, ASS1, ATAD2, ATF2, ATF6, ATF7, ATF7IP, ATMIN, ATP1B1, ATP2B4, ATP2C2, ATP6V0E2, ATP8B1, ATXN7L1, B3GALNT1, B3GNT3, B3GNT5, BACE1, BANK1, BATF2, BBS12, BCAS3, BCL2A1, BCL2L11, BCL2L14, BCL3, BCLAF1, BCOR, BEX2, BFSP1, BHLHE40, BICD1, BIRC3, BLTP3A, BNC1, BNIP3, BNIP3L, BPGM, BRME1, BRMS1, BST2, BTBD3, BTC, BTNL2, BUB1, BUB1B, BUB3, BYSL, BZW1, C12orf43, C19orf18, C1orf21, C1orf210, C21orf91, C22orf23, C2orf15, C3orf62, C4BPB, C5, CA11, CA9, CAB39, CAB39L, CABLES1, CABLES2, CABP4, CAMK2N1, CAPG, CAPN2, CAPRIN2, CARD9, CATSPER2, CBS, CBX4, CCDC117, CCDC171, CCDC183, CCDC191, CCDC34, CCDC82, CCDC86, CCDC97, CCNA2, CCNB1, CCNG2, CCNQ, CCT5, CCT6B, CD177, CD44, CD47, CD59, CDCA3, CDH7, CDK19, CDKN1A, CDKN1B, CDKN2C, CDKN2D, CDKN3, CDR2, CDX2, CEACAM1, CEBPA, CEBPG, CENPA, CENPE, CENPF, CENPI, CENPK, CENPW, CEP104, CEP126, CEP170, CEP295, CEP57L1, CEP70, CEP78, CERT1, CFAP410, CFAP92, CFH, CFLAR, CHDH, CHKA, CHML, CHORDC1, CHRNA10, CIDEC, CIRBP, CKAP2L, CLDN23, CLEC2D, CLIC6, CLK1, CLK4, CLN3, CLTRN, CMTM7, CNN3, CNOT8, CNTNAP3, COA1, COA7, COG8, COL27A1, COL8A1, COQ9, CORO6, COX7B, COXFA4L3, CPOX, CRACD, CREB3, CREB5, CREBZF, CRYZ, CRYZL1, CSF2, CSRP2, CSTF3, CTAGE1, CTH, CTPS1, CTSV, CUEDC1, CUZD1, CXCL1, CXCL11, CXCL2, CXCL3, CXXC4, CYB5D2, CYCS, CYFIP2, CYP11A1, CYP24A1, CYP26A1, CYP2J2, CYP2U1, CYP4V2, DAAM1, DACT1, DBF4B, DCP1B, DCTN5, DDX28, DDX46, DDX49, DEPDC4, DEPP1, DESI2, DFFA, DGAT2, DGCR8, DHFR, DHRS12, DHRS2, DHRS4, DHX33, DHX58, DIDO1, DIP2B, DIP2C, DIS3L, DIS3L2, DISP1, DLG1, DLGAP5, DLX2, DLX4, DNAJA1, DNAJB12, DNAJB5, DNAJC11, DNASE2, DNHD1, DOCK8, DONSON, DPYD, DRAP1, DST, DTNBP1, DUS3L, DUSP10, DUSP2, DUSP8, DYSF, E2F6, E2F8, ECI2, ECT2, EEFSEC, EEIG2, EFHD2, EGFR, EGLN1, EIF2AK2, EIF2S2, EIF5, ELK3, ELL3, ENO2, ENPP6, EPAS1, EPB41L2, EPB41L4B, EPC1, EPG5, EPM2A, EPSTI1, ERO1A, ESRP1, ETV7, EXOG, EXOSC6, EYA3, FAAH2, FAAP20, FABP5, FADS3, FAM162A, FAM20B, FAM217B, FAM222A, FAM78A, FAM89A, FANCF, FANCI, FANK1, FAS, FAXDC2, FBXL2, FBXO10, FBXO27, FBXO3, FBXO31, FBXO32, FBXW8, FCF1, FEM1A, FEZ1, FGD6, FGF1, FHOD3, FKBP1A, FKRP, FLAD1, FLNB, FMN1, FNDC11, FNDC3B, FNTB, FOSB, FOXD4, FOXE1, FOXK1, FOXO1, FOXRED2, FPGS, FRK, FRMD4A, FRY, FSD1L, FST, FUT1, FUT8, FXYD3, FZD5, GABRP, GAD1, GALE, GALNS, GALNT10, GALNT16, GALNT18, GATA6, GBA1, GBA2, GBE1, GDF15, GEM, GFOD1, GFPT2, GKAP1, GLDN, GLS, GLT8D2, GM2A, GMPR, GNAI1, GNPTAB, GOLGA8A, GON4L, GOT1, GPATCH2L, GPC6, GPHN, GPRC5B, GPRIN2, GPSM2, GPT2, GRAMD2A, GRK3, GRPEL1, GSTZ1, GTF2IRD2, GTPBP2, GTPBP4, GUCY1A1, HACD4, HBE1, HBG1, HBP1, HDAC4, HELZ2, HERC1, HERC5, HERC6, HES1, HEXIM1, HEYL, HFE, HIF1AN, HILPDA, HLA-A, HLA-B, HLA-C, HLA-E, HLA-F, HLA-G, HMGA2, HMGB2, HMGN3, HMMR, HNRNPA3, HNRNPH1, HNRNPLL, HOXA7, HPS3, HSH2D, HSPA4L, HSPA5, HSPA6, HTATIP2, HYCC1, ICA1L, ID1, IFFO1, IFI16, IFI27, IFI35, IFI44, IFI44L, IFI6, IFIT1, IFIT2, IFIT5, IFITM1, IFITM2, IFITM3, IFNL2, IFT27, IFT81, IFT88, IGFBP6, IKBIP, IL17D, IL1RAP, IL36RN, IL37, IL7, ILF3, IMP4, INHBB, INSIG2, INTU, IRAK1BP1, IRF7, IRF9, ISG15, ISG20, ITGA1, ITGA5, ITGA6, ITGAV, ITGB6, ITGB7, ITPRID2, ITPRIPL1, JADE1, JADE2, JDP2, JRK, KATNAL1, KBTBD3, KCNC4, KCNG1, KCNS1, KCTD13, KHDC1, KHDC4, KIAA0319L, KIF11, KIF15, KIF18A, KIF1B, KIF20A, KLF6, KLF7, KLHDC7B, KLHDC9, KLHL15, KLRC2, KLRC4, KMT2C, KNSTRN, KRT16, KRT19, KRT80, KRT81, KRT83, KRT86, KRTAP2-4, L3MBTL1, L3MBTL2, LACTB, LAMA2, LAMP3, LBH, LCMT2, LDHA, LEAP2, LENG1, LGALS1, LGALS3BP, LGALS9, LHX6, LIMS3, LIN52, LIPA, LIX1L, LMBRD2, LMO2, LMTK1, LONRF2, LPCAT2, LPP, LRIG1, LRRC41, LRRFIP1, LRRIQ1, LTB, LTO1, LUC7L3, LURAP1L, LYPD6, MACF1, MAGEA10, MAGEA12, MAGEA2B, MAGEA6, MALT1, MAP3K8, MASTL, MAT2A, MB, MBOAT2, MCPH1, MDH2, MED29, MEF2A, MEF2B, MEIS2, MEIS3, MEPCE, METAP1D, METTL1, METTL22, MFAP3L, MFGE8, MFSD12, MFSD2A, MGLL, MIA2, MICA, MKRN3, MKS1, MLLT6, MLXIP, MMAB, MMACHC, MMD, MMP1, MMP17, MMS22L, MNS1, MOCS1, MOCS3, MPPE1, MPRIP, MPZL2, MR1, MRAS, MRM3, MRPL49, MRPL58, MSANTD3, MSN, MTA3, MTAP, MTFR1L, MTHFD2, MTHFR, MTMR14, MTRF1L, MTSS1, MUC4, MUL1, MX1, MX2, MYB, MYBBP1A, MYBL1, MYCBP, MYEOV, MZT2B, N4BP1, NAGPA, NAPA, NAV2, NAV3, NCAPG, NCAPG2, NCK1, NCOA5, NCOA7, NDRG1, NDST1, NDUFAF4, NDUFAF6, NDUFC2, NEK2, NEK8, NF1, NFE2L1, NFKBIA, NFKBIZ, NKIRAS2, NKTR, NKX2-5, NLRP7, NNMT, NOL4L, NOL6, NOP58, NOS1AP, NOSIP, NPPB, NRAS, NRBP2, NRIP1, NRROS, NSD2, NSMCE3, NUDCD3, NUDT13, NUF2, NUP210, NUP93, NUP98, NUPR1, NXF1, OAS1, OAS2, OAS3, OASL, ODAD4, ODAPH, OGA, OLR1, OPLAH, ORM1, OSBPL6, OSMR, OSR2, OSTM1, OVOL1, OXNAD1, P2RX4, P2RX7, P2RY2, P2RY6, P3H2, P4HA1, P4HA2, P4HTM, PADI2, PAGE2, PAGE5, PAM, PAOX, PAPPA, PARM1, PARP6, PATJ, PATZ1, PBX4, PCF11, PCK2, PDE4C, PDGFC, PDK1, PDK3, PDK4, PDXDC1, PEAR1, PER2, PEX11A, PFKFB3, PFKFB4, PGD, PGPEP1, PHF14, PHGDH, PHLDA1, PHLDA2, PHLDB2, PHTF2, PIF1, PIGC, PIK3CD, PJA2, PKD1L2, PLAT, PLEKHA4, PLK2, PLK4, PLOD2, PLPP3, PLTP, PML, PMM2, PMS2, PNPLA4, PODXL, POFUT4, POGLUT1, POLQ, POLR1B, POLR1F, POLR1G, POLR3H, POMP, POU6F1, PPFIA4, PPIE, PPIG, PPM1E, PPP1R10, PPP1R15A, PPP1R3F, PPP2R5C, PRDM10, PRDM11, PRKAB1, PRKAB2, PRKCA, PRKCE, PRKDC, PRMT2, PROSER3, PRP4K, PRPF18, PRR15, PRR3, PRRC1, PRTG, PRXL2A, PSAT1, PSG4, PSG6, PSG8, PSG9, PSKH1, PSMC3IP, PSPH, PSTK, PTAFR, PTGER4, PTGES3, PTGR2, PTPN13, PTPRE, PTPRF, PTPRJ, PTPRS, PTTG2, PUS1, PVR, PXDC1, PXN, PYCR1, PYCR2, PYGB, RAB11FIP1, RAB24, RAB3B, RAB42, RAB8B, RABIF, RACGAP1, RAD51D, RAD54B, RAI1, RASGRP3, RASSF4, RBBP8, RBM38, RBPMS, RCL1, RDH10, RDM1, REC8, RECK, REEP1, RER1, RGL1, RHBDL2, RICTOR, RIGI, RIMS3, RIN3, RIPK1, RNASE4, RNF135, RNF145, RNF150, RNF166, RNF213, RNF41, RNF43, ROPN1L, ROR2, RPL22L1, RPL28, RPL31, RPS6KA2, RPUSD3, RRM2, RRP12, RRP15, RSAD2, RSL1D1, RSRC2, RSRP1, RTL6, RTP4, RUMY1, S100P, S1PR5, SACK1A, SACK1D, SALL4, SAMD9, SAMD9L, SAP30BP, SAT1, SAXO6, SAYSD1, SCD5, SCEL, SCG5, SDC4, SDCBP, SDF2L1, SDR16C5, SDR42E1, SEC22A, SEC23A, SEC24A, SEC24B, SEC31B, SEMA3C, SENP7, SERPINA1, SERPINA3, SERPINB5, SERPINB7, SERPINB8, SERPING1, SERTAD1, SESN2, SETMAR, SGF29, SGO1, SH2B3, SH3GL1, SH3PXD2B, SH3RF1, SH3TC2, SHMT2, SIGLEC15, SIX4, SKP1, SLC15A3, SLC19A1, SLC1A4, SLC1A5, SLC22A15, SLC22A23, SLC25A27, SLC25A33, SLC25A37, SLC26A6, SLC27A2, SLC29A3, SLC30A1, SLC30A6, SLC31A1, SLC35F6, SLC38A1, SLC39A10, SLC3A2, SLC40A1, SLC43A1, SLC46A1, SLC5A12, SLC5A6, SLC6A15, SLC6A9, SLC71A2, SLC7A1, SLC7A11, SLC9A1, SLPI, SMAD3, SMC4, SMC5, SMPDL3B, SMS, SNX11, SNX3, SOBP, SOX12, SP110, SPA17, SPAG5, SPAG9, SPATA17, SPC24, SPICE1, SPNS3, SPRING1, SPRR2D, SPTB, SPX, SREBF1, SRGAP1, SRPRB, SRPX2, SRSF3, SRSF6, SRSF8, ST3GAL6, ST6GAL1, ST6GALNAC5, ST7L, STARD13, STARD8, STAT1, STC2, STEAP3, STK17A, STON1, STOX1, STOX2, STYK1, SUGP2, SUN3, SV2A, SVIL, SYNE4, SYNJ2, SYNM, SYNPO2, TACC2, TACO1, TADA1, TAF9B, TAFA3, TAP1, TAP2, TARDBP, TBC1D20, TBCC, TBX19, TCEA2, TCEAL3, TCFL5, TCN2, TCTN1, TDG, TEX264, TFCP2L1, TFF2, TGFBI, TGFBR2, TGM2, THAP11, THBS1, THEM4, THEM6, THEMIS2, THSD4, TIAM2, TICRR, TIFA, TIGAR, TIGD3, TIMM10B, TIMM44, TIMP4, TJAP1, TLCD3A, TLN2, TLR1, TM6SF1, TM7SF2, TMC4, TMCC3, TMCO4, TMED1, TMEM107, TMEM115, TMEM127, TMEM140, TMEM150A, TMEM154, TMEM18, TMEM182, TMEM184C, TMEM185A, TMEM217, TMEM268, TMEM38A, TMEM45A, TMEM62, TMEM86A, TMTC4, TNFAIP2, TNFAIP3, TNFAIP8, TNFRSF10C, TNFSF4, TNFSF9, TNIP3, TOB2, TOE1, TP53RK, TP63, TPM1, TPRA1, TRA2A, TRANK1, TRAPPC12, TRAPPC2L, TRAPPC6A, TREX1, TRIB3, TRIM21, TRIM22, TRIM26, TRIM35, TRIM5, TRIM52, TRIM59, TRIM68, TRIM69, TSEN54, TSPAN14, TSPAN2, TST, TTC19, TTC28, TTC39B, TTL, TTLL1, TTPAL, TUBAL3, TUBB6, TUBGCP3, TWIST1, TXNL4B, TYSND1, U2AF1, UBD, UBE2B, UBE2L6, UBE2Q1, UBIAD1, UBQLN1, UQCR10, URB2, UROS, USP11, USP18, USP36, UTRN, VAMP4, VANGL1, VCL, VEGFA, VEGFC, VMA12, VMP1, VNN1, VPS13D, VPS4A, VPS53, VTI1A, VWCE, WARS1, WDR26, WDR43, WDR46, WDR74, WIPF1, XAF1, XK, XPO5, YPEL2, YRDC, ZBED2, ZBED3, ZBTB11, ZBTB20, ZBTB22, ZBTB26, ZBTB39, ZC3H8, ZC3HAV1, ZDHHC5, ZFAND4, ZFP14, ZFP36L1, ZFP82, ZKSCAN1, ZKSCAN2, ZMYND8, ZNF107, ZNF143, ZNF184, ZNF20, ZNF207, ZNF217, ZNF224, ZNF227, ZNF263, ZNF286A, ZNF292, ZNF296, ZNF318, ZNF35, ZNF354B, ZNF404, ZNF410, ZNF425, ZNF432, ZNF439, ZNF473, ZNF48, ZNF544, ZNF555, ZNF557, ZNF563, ZNF570, ZNF615, ZNF697, ZNF700, ZNF776, ZNF777, ZNFX1, ZP1, ZSCAN25, ZSWIM5, ZZEF1
Column: pone.0032232.s006.xls-MUC4-KD_vs_Mock-Unnamed_3
Caption: out by using DNA microarrays on expressing and non-expressing cell lines (table S2 & **S3**)  List of gene differentially-regulated (fold change >2, p<0.05) in MUC4-KD vs. Mock control cells. (XLS)  Click here for additional data file

Genes (179): ADAM22, ADAMTS13, ADARB1, AKAP12, ALCAM, ANKRD2, APBA2, APEX2, APOL6, ARHGAP17, ARID5B, ASPH, ATP11B, ATP2C2, BNIP3, C3orf38, C5, C6orf15, CCDC102A, CD24, CEBPD, CERT1, CGGBP1, CHCHD7, CHMP2B, CHRNA7, CHST7, CITED4, COL5A1, COL7A1, COL8A1, CRIM1, CX3CL1, CYB5R2, CYTH1, DDIT4L, DENND2A, DHRS2, DLC1, DNAH11, DPYSL3, DPYSL5, DTX3L, DUSP22, DYNLT3, DYSF, ECM1, EFNB1, EFNB2, EMP1, ENC1, ERLIN2, ERP27, EZR, FAM89A, FBLN1, FHL2, GNG4, GNL3L, GPRIN2, GUCY1B1, GYG2, H2AC11, H2AC12, H2AC15, H2AC17, H2AJ, HACD2, HIVEP1, HMGA2, HMGXB4, HMOX1, HOXB5, HPSE, HS3ST1, HTR1D, IARS1, IDS, IFNLR1, IGFBP3, IL1R2, ITGB7, JOSD2, KCNMB4, KCNN4, KCTD15, KLF8, KRT81, KRT86, LAMA3, LARGE2, LCK, LGR4, LIMS3, LOXL1, LRRN2, LTB, LY6K, LYRM4, MAGED1, MAGEF1, MAPRE2, MEGF6, MLPH, MYH14, MYH9, MYO6, NAGS, NFIB, NKX3-1, NLRP3, NRIP3, P3H2, PALM, PAQR8, PARP14, PCDH19, PGM2L1, PHF8, PKIA, PLAG1, PLAGL1, PLAUR, POU4F1, PROSER2, PRRX2, PTN, PTPRR, PYROXD2, RASGRP1, RELB, RGS11, RIMKLB, RRAGB, RUNX2, SACK1A, SCARF2, SEC14L4, SEMA3A, SEMA3C, SERPINA3, SERTAD2, SHC3, SIRPA, SIRT5, SLC12A7, SLC25A40, SLC37A2, SLC40A1, SMURF2, SPNS2, SRGN, SRPX, STAT1, SUCO, SUPT3H, SYTL3, TANC2, TAPBPL, TESC, TGM2, THBS1, TMEM217, TMEM80, TNRC6C, TPK1, TRIB1, TSPAN1, TSPAN5, TSPOAP1, UBQLN2, USP43, UTRN, VAV1, VCF2, WNK1, XK, ZBED1, ZYG11A
Column: pone.0032232.s005.xls-ErbB2-KD_vs_NT-Unnamed_3
Caption: analyses were carried out by using DNA microarrays on expressing and non-expressing cell lines (**table S2**)  List of gene differentially-regulated (fold change >2, p<0.05) in ErbB2-KD vs. NT control cells. (XLS)  Click here for additional data file

Paper: PMC3290552
